Paper: PMC10917041
Gene lists read by software from the paper's tables and supplementary files (Rummagene). Names were converted to human gene symbols, whatever the organism studied; row order is not kept.

Column: ALZ-20-1298-s004.xlsx-Supplementary_Table2-Unnamed_2
Genes (73): ABCA1 ABCA7 ABI3 ACE ADAM17 ADAMTS1 ANK3 ANKH APH1B APP BCKDK BIN1 BLNK CASS4 CD2AP CLNK CLU COX7C CR1 CTSB CTSH DOC2A EED EPDR1 EPHA1 FERMT2 FOXF1 GRN HLA-DQA1 ICA1 IDUA IL34 INPP5D JAZF1 KLF16 LILRB2 MAF MAPT MINDY2 MME MS4A4A MYO15A NCK2 PLCG2 PLEKHA1 PRDM7 PRKD3 PTK2B RASGEF1C RBCK1 RHOH SCIMP SEC61G SHARPIN SIGLEC11 SLC24A4 SLC2A4RG SNX1 SORL1 SORT1 SPDYE3 SPI1 SPPL2A TMEM106B TNIP1 TPCN1 TSPAN14 TSPOAP1 UMAD1 UNC5CL USP6NL WDR12 WDR81

Column: ALZ-20-1298-s004.xlsx-Supplementary_Table4-Supplementary_Table_6_Risk_alleles_less_frequent_in_Native_American_ancestry
Genes (24): ABCA7 ANK3 ANKH APP BCKDK CASS4 CR1 CTSB EPDR1 GRN HLA-DQA1 INPP5D JAZF1 MINDY2 MYO15A PLEKHA1 PTK2B SCIMP SIGLEC11 SPDYE3 SPI1 TMEM106B TNIP1 UNC5CL

Column: ALZ-20-1298-s004.xlsx-Supplementary_Table5-Supplementary_Table_7_Risk_alleles_more_frequent_in_Native_American_ancestry
Genes (13): ACE ADAMTS1 BIN1 CTSH DOC2A KLF16 MAPT PRKD3 RBCK1 RHOH SLC2A4RG SNX1 TREML2
